Source: Rummagene, which extracts columns of genes from supplementary tables. Genes are given as human symbols even where the study used another organism, and not in the table's order.

Genes (10): MC4R, FTO, TMEM18, MAF, NEGR1, PCSK1, MTCH2, SH2B1, GNPDA2, KCTD15
Column: 125_2009_Article_1419.nxml--Nearest_gene_s
Caption: For the purposes of this study, we define a confirmed type **2**  Obesity-associated risk allele characteristicsFTOTMEM18MC4RGNPDA2SH2B1KCTD15MTCH2NEGR1PCSK1ETV5/SFRS10/DGKGLGR4/LIN7C/BDNFMAF

Paper: PMC2723682
